Paper: PMC3322589
Source: Rummagene, which extracts columns of genes from supplementary tables. Genes are given as human symbols even where the study used another organism, and not in the table's order.

Column: v1.xml-Table_1-Patient_No_and_Mutation
Genes (38): NPSR1 EFCAB8 TEX15 NEMF DMD PREB FHL2 SYNE2 IRF1 CYP4F11 CSTF1 DNMT3A HNRNPCL1 SSR2 ARHGEF10L SKAP2 SLC17A8 CENPE TMEM132C GABRA4 SLIT2 TET2 PCDHGA1 ABCG8 CNNM1 CTNND2 RAD52 SF3B1 MYMK NAA16 CDH13 TEAD1 COL17A1 CTSL UBA1 ZNF334 SPPL2C SEMA6A
